Gene lists read by software from the paper's tables and supplementary files (Rummagene). Names were converted to human gene symbols, whatever the organism studied; row order is not kept.

Genes (18): ADAMTS1, APOBEC3C, BCL6, BHLHE40, CD177, CRISPLD2, DSC3, ETS2, FGFR2, GABRE, GSTP1, ITGB6, KLF10, MET, NR4A3, PDLIM1, PTPRT, WIF1
Column: 12894_2021_856_MOESM1_ESM.docx-0-Up-regulated_Genes_Good_Prognosis_HR_1_Quadratic_Down_genes
Caption: line experiments. Two separate gene lists were used in the QUADrATiC software generated from GSE2**1**  Additional file 1. Supplementary Table 1. GSE21032 hypoxia associated genes n = 103. Supplementary Table 2. TCGA hypoxia associated genes n = 66. Supplementary Table 3. GSE21032 hypoxia associated genes Affymetrix probe IDs. Supplementary Table 4. TCGA hypoxia associated genes Affymetrix probe IDs. Supplementary Table 5. The Z-scores for menadione and gemcitabine in the prostate cancer cell lines

Genes (18): BTG2, CCN1, CPA6, CSRNP1, CYP4X1, EGR1, EGR2, FOS, FOSB, FOSL2, GADD45B, LXN, MMP26, PTPRT, RHOB, SLC14A1, THSD4, WIF1
Column: 12894_2021_856_MOESM1_ESM.docx-0-Up-regulated_Genes_Good_Prognosis_HR_1_Quadratic_Down_genes_1

Genes (18): BTG2, CCN1, CPA6, CSRNP1, CYP4X1, EGR1, EGR2, FOS, FOSB, FOSL2, GADD45B, LXN, MMP26, RHOB, SLC14A1, TGM4, THSD4, ZNF30
Column: 12894_2021_856_MOESM1_ESM.docx-0-Up-regulated_Genes_Good_Prognosis_HR_1_Quadratic_Down_genes_2

Genes (17): B3GNT5, CEACAM1, CEBPD, CLDN1, CP, DKK1, ERRFI1, FLRT3, JUNB, NR4A1, NR4A2, RND1, SIK1, SOCS3, TGM4, ZFP36, ZNF30
Column: 12894_2021_856_MOESM1_ESM.docx-0-Up-regulated_Genes_Good_Prognosis_HR_1_Quadratic_Down_genes_3

Genes (16): B3GNT5, CEACAM1, CEBPD, CLDN1, CP, DKK1, ERRFI1, FLRT3, JUNB, NR4A1, NR4A2, RND1, SIK1, SLC5A1, SOCS3, ZFP36
Column: 12894_2021_856_MOESM1_ESM.docx-0-Up-regulated_Genes_Good_Prognosis_HR_1_Quadratic_Down_genes_4

Genes (16): CFTR, CYP3A5, HOXD10, ID1, KLF4, KRT15, KRT17, KRT23, KRT5, LTF, MMP7, OLFM4, SELE, SLC5A1, TP63, TRIM29
Column: 12894_2021_856_MOESM1_ESM.docx-0-Up-regulated_Genes_Good_Prognosis_HR_1_Quadratic_Down_genes_5

Genes (17): CFTR, CHL1, CYP3A5, HOXD10, ID1, KLF4, KRT15, KRT17, KRT23, KRT5, LTF, MMP7, OLFM4, SELE, SLPI, TP63, TRIM29
Column: 12894_2021_856_MOESM1_ESM.docx-0-Up-regulated_Genes_Good_Prognosis_HR_1_Quadratic_Down_genes_6

Genes (17): CFB, CHL1, EGR3, HES1, KLF6, KRT14, KRT19, PPP1R15A, RASD1, SCUBE2, SLC26A4, SLPI, TCIM, TFCP2L1, TNS4, TRIB1, WEE1
Column: 12894_2021_856_MOESM1_ESM.docx-0-Up-regulated_Genes_Good_Prognosis_HR_1_Quadratic_Down_genes_7

Genes (17): CFB, CHI3L2, EGR3, HES1, KLF6, KRT14, KRT19, NRG4, PPP1R15A, RASD1, SCUBE2, SLC26A4, TCIM, TFCP2L1, TNS4, TRIB1, WEE1
Column: 12894_2021_856_MOESM1_ESM.docx-0-Up-regulated_Genes_Good_Prognosis_HR_1_Quadratic_Down_genes_8

Genes (17): ATF3, CHI3L2, CLDN4, CXCL1, CXCL2, CYP24A1, GABRP, KRT7, LCN2, LDLR, NRG4, PIGR, S100A8, SCNN1A, SCNN1G, SLC6A14, VEGFA
Column: 12894_2021_856_MOESM1_ESM.docx-0-Up-regulated_Genes_Good_Prognosis_HR_1_Quadratic_Down_genes_9

Genes (16): ATF3, CLDN4, CPB1, CXCL1, CXCL2, CYP24A1, GABRP, KRT7, LCN2, LDLR, PIGR, S100A8, SCNN1A, SCNN1G, SLC6A14, VEGFA
Column: 12894_2021_856_MOESM1_ESM.docx-0-Up-regulated_Genes_Good_Prognosis_HR_1_Quadratic_Down_genes_10

Genes (12): ADAMTS1, BTG2, CCN2, CCNL1, CEBPD, CXCL2, FOSB, JUN, SELE, SGK1, VEGFA, ZFP36
Column: 12894_2021_856_MOESM1_ESM.docx-1-Up-regulated_Genes_Good_Prognosis_HR_1_Quadratic_Down_genes

Genes (12): CCN2, CCNL1, CLDN4, EGR3, GADD45B, GEM, ID2, KLF4, RHOB, RND3, SLC2A3, VEGFA
Column: 12894_2021_856_MOESM1_ESM.docx-1-Up-regulated_Genes_Good_Prognosis_HR_1_Quadratic_Down_genes_1

Genes (11): CCL2, CLDN4, EGR3, GADD45B, GEM, HAS2, ID2, KLF4, RHOB, RND3, SLC2A3
Column: 12894_2021_856_MOESM1_ESM.docx-1-Up-regulated_Genes_Good_Prognosis_HR_1_Quadratic_Down_genes_2

Genes (11): CCL2, EGR1, ERRFI1, FOSL2, HAS2, KLF6, MCL1, NR4A1, SIK1, TIPARP, TRIB1
Column: 12894_2021_856_MOESM1_ESM.docx-1-Up-regulated_Genes_Good_Prognosis_HR_1_Quadratic_Down_genes_3

Genes (11): ADAMTS4, EGR1, ERRFI1, FOSL2, KLF6, MCL1, NR4A1, SERPINE1, SIK1, TIPARP, TRIB1
Column: 12894_2021_856_MOESM1_ESM.docx-1-Up-regulated_Genes_Good_Prognosis_HR_1_Quadratic_Down_genes_4

Genes (11): ADAMTS4, APOLD1, CD200, KLF10, NFIL3, NR4A2, NR4A3, PPP1R15A, PTGS2, RASD1, SERPINE1
Column: 12894_2021_856_MOESM1_ESM.docx-1-Up-regulated_Genes_Good_Prognosis_HR_1_Quadratic_Down_genes_5

Genes (11): APOLD1, BHLHE40, CD200, KLF10, NFIL3, NR4A2, NR4A3, PNP, PPP1R15A, PTGS2, RASD1
Column: 12894_2021_856_MOESM1_ESM.docx-1-Up-regulated_Genes_Good_Prognosis_HR_1_Quadratic_Down_genes_6

Genes (11): ATF3, BHLHE40, CSRNP1, DUSP1, EGR2, PNP, RND1, SLC10A6, TCIM, THBS1, TSC22D1
Column: 12894_2021_856_MOESM1_ESM.docx-1-Up-regulated_Genes_Good_Prognosis_HR_1_Quadratic_Down_genes_7

Genes (11): ATF3, CSRNP1, DUSP1, EGR2, GADD45G, LIF, RND1, SLC10A6, TCIM, THBS1, TSC22D1
Column: 12894_2021_856_MOESM1_ESM.docx-1-Up-regulated_Genes_Good_Prognosis_HR_1_Quadratic_Down_genes_8

Genes (10): BCL6, CCN1, DNAJB4, FOS, GADD45G, IL1B, JUNB, LIF, SLC2A14, SOCS3
Column: 12894_2021_856_MOESM1_ESM.docx-1-Up-regulated_Genes_Good_Prognosis_HR_1_Quadratic_Down_genes_9

Genes (10): BCL6, CCN1, DNAJB4, DUSP6, FOS, IL13, IL1B, JUNB, SLC2A14, SOCS3
Column: 12894_2021_856_MOESM1_ESM.docx-1-Up-regulated_Genes_Good_Prognosis_HR_1_Quadratic_Down_genes_10

Genes (94): ADAMTS1, APOBEC3C, ATF3, BCL6, BHLHE40, BTG2, CCN1, CD177, CEACAM1, CEBPD, CFB, CFTR, CHI3L2, CHL1, CLDN1, CLDN4, CP, CPB1, CRISPLD2, CXCL1, CXCL2, CYP24A1, CYP3A5, DKK1, DSC3, EGR1, EGR2, EGR3, ETS2, FGFR2, FLRT3, FOS, FOSB, FOSL2, GABRE, GABRP, GADD45B, GSTP1, HES1, HOXD10, ID1, ITGB6, JUNB, KLF10, KLF4, KLF6, KRT14, KRT15, KRT17, KRT19, KRT23, KRT5, KRT7, LCN2, LDLR, LTF, LXN, MET, MMP26, MMP7, NR4A1, NR4A2, NR4A3, OLFM4, PDLIM1, PIGR, PPP1R15A, PTPRT, RHOB, RND1, S100A8, SCNN1A, SCNN1G, SCUBE2, SELE, SIK1, SLC14A1, SLC26A4, SLC5A1, SLC6A14, SLPI, SOCS3, TCIM, TFCP2L1, TGM4, THSD4, TNS4, TP63, TRIB1, TRIM29, VEGFA, WEE1, WIF1, ZFP36
Column: 12894_2021_856_MOESM1_ESM.docx-2-Gene_Symbol

Genes (61): ADAMTS1, APOLD1, ATF3, BCL6, BHLHE40, BTG2, CCL2, CCN1, CCN2, CCNL1, CD200, CEBPD, CLDN4, CXCL2, DNAJB4, DUSP1, DUSP6, EGR1, EGR2, EGR3, FOS, FOSB, FOSL2, GADD45B, GADD45G, GEM, HAS2, ID2, IL13, IL1B, JUN, JUNB, KLF10, KLF4, KLF6, LIF, MCL1, NFIL3, NR4A1, NR4A2, NR4A3, PNP, PPP1R15A, PTGS2, RHOB, RND1, RND3, SELE, SERPINE1, SGK1, SIK1, SLC2A14, SLC2A3, SOCS3, TCIM, THBS1, TIPARP, TRIB1, TSC22D1, VEGFA, ZFP36
Column: 12894_2021_856_MOESM1_ESM.docx-3-Gene_Symbol

Paper: PMC8247203
